Paper: PMC13726116
Gene lists read by software from the paper's tables and supplementary files (Rummagene). Names were converted to human gene symbols, whatever the organism studied; row order is not kept.

Column: 12916_2026_5086_MOESM1_ESM.docx-0-Gene
Genes (35): APC, ATM, BMPR1A, BRCA1, BRCA2, BRIP1, CDH1, CDK4, CDKN2A, CHEK2, EPCAM, FH, MAX, MLH1, MSH2, MSH6, MUTYH, NTHL1, PALB2, POLD1, POLE, PTEN, RAD51C, RAD51D, RET, SCG5, SDHAF2, SDHB, SDHC, SDHD, SMAD4, STK11, TMEM127, TP53, VHL

Column: 12916_2026_5086_MOESM1_ESM.docx-1-Gene
Genes (17): ATM, BRCA1, BRCA2, BRIP1, CDK12, CHEK1, FANCL, PALB2, PIK3CA, POLD1, POLE, PPP2R2A, RAD51B, RAD51C, RAD51D, RAD54L, TP53

Column: 12916_2026_5086_MOESM1_ESM.docx-4-Gene
Genes (6): ATM, ATR, BRCA2, CHEK2, FANCI, SLX4
